Paper: PMC4096779
Gene lists read by software from the paper's tables and supplementary files (Rummagene). Names were converted to human gene symbols, whatever the organism studied; row order is not kept.

Column: v1.xml-Table_1-Cytokine
Genes (6): IL15, IL17A, IL6, TNF, TNFSF11, IL1B
